Source: Rummagene, which extracts columns of genes from supplementary tables. Genes are given as human symbols even where the study used another organism, and not in the table's order.

Genes (10): BCL2 FAS TNFSF10 MCL1 HDAC3 HDAC2 TNFRSF10B TP73 HDAC1 TP53
Column: GHFBB-14-323.nxml--Primer

Paper: PMC8514213
